Paper: PMC11971209
Source: Rummagene, which extracts columns of genes from supplementary tables. Genes are given as human symbols even where the study used another organism, and not in the table's order.

Column: 277_2024_6154_MOESM1_ESM.docx-5-Centers
Genes (14): BBS9, C12orf57, C2, C3, C4A, C5, C6, C7, C9, NUCLEOLIN, PLAC8, POLR3H, SUPT20H, TBL1XR1
